Paper: PMC11816033
Source: Rummagene, which extracts columns of genes from supplementary tables. Genes are given as human symbols even where the study used another organism, and not in the table's order.

Column: supplementary_materials.pdf-2-Unnamed_0
Genes (6): BRAF FGFR3 HRAS JAK2 KRAS NRAS
